Gene lists read by software from the paper's tables and supplementary files (Rummagene). Names were converted to human gene symbols, whatever the organism studied; row order is not kept.

Genes (6): CHRM5, DPP4, ESR1, OPRD1, PDE5A, SCN1A
Column: 41540_2025_539_MOESM2_ESM.xlsx-Supplementary_Data_1-Unnamed_3

Paper: PMC12122922
